Paper: PMC11316929
Gene lists read by software from the paper's tables and supplementary files (Rummagene). Names were converted to human gene symbols, whatever the organism studied; row order is not kept.

Column: IMT2-3-e226-s001.xlsx-S3_Sheet_2-Table_S3_Sheet_2_Inflammatory_genes_and_cytokine_score_related_to_Figure_3_Figures_S4
Genes (201): ABCA1 ABI1 ACVR1B ACVR2A ADGRE1 ADM ADORA2B ADRM1 AHR APLNR AQP9 ATP2A2 ATP2B1 ATP2C1 AXL BDKRB1 BEST1 BST2 BTG2 C3AR1 C5AR1 CALCRL CCL17 CCL2 CCL20 CCL22 CCL24 CCL5 CCL7 CCR7 CCRL2 CD14 CD40 CD48 CD55 CD69 CD70 CD82 CDKN1A CHST2 CLEC5A CMKLR1 CSF1 CSF3 CSF3R CX3CL1 CXCL10 CXCL11 CXCL6 CXCL8 CXCL9 CXCR6 CYBB DCBLD2 EBI3 EDN1 EIF2AK2 EMP3 EREG F3 FFAR2 FPR1 FZD5 GABBR1 GCH1 GNA15 GNAI3 GP1BA GPC3 GPR132 GPR183 HAS2 HBEGF HIF1A HPN HRH1 ICAM1 ICAM4 ICOSLG IFITM1 IFNAR1 IFNGR2 IL10 IL10RA IL12B IL15 IL15RA IL18 IL18R1 IL18RAP IL1A IL1B IL1R1 IL2RB IL4R IL6 IL7R INHBA IRAK2 IRF1 IRF7 ITGA5 ITGB3 ITGB8 KCNA3 KCNJ2 KCNMB2 KIF1B KLF6 LAMP3 LCK LCP2 LDLR LIF LPAR1 LTA LY6E LYN MARCO MEFV MEP1A MET MMP14 MSR1 MXD1 MYC NAMPT NDP NFKB1 NFKBIA NLRP3 NMI NMUR1 NOD2 NPFFR2 OLR1 OPRK1 OSM OSMR P2RX4 P2RX7 P2RY2 PCDH7 PDE4B PDPN PIK3R5 PLAUR PROK2 PSEN1 PTAFR PTGER2 PTGER4 PTGIR PTPRE PVR RAF1 RASGRP1 RELA RGS1 RGS16 RHOG RIPK2 RNF144B ROS1 RTP4 SCARF1 SCN1B SELE SELENOS SELL SEMA4D SERPINE1 SGMS2 SLAMF1 SLC11A2 SLC1A2 SLC28A2 SLC31A1 SLC31A2 SLC4A4 SLC7A1 SLC7A2 SPHK1 SRI STAB1 TACR1 TACR3 TAPBP TIMP1 TLR1 TLR2 TLR3 TNFAIP6 TNFRSF1B TNFRSF9 TNFSF10 TNFSF14 TNFSF15 TNFSF9 TPBG VIP

Column: IMT2-3-e226-s001.xlsx-S3_Sheet_2-Unnamed_1
Genes (142): AMH BMP3 BMP4 BMP6 BMP7 BMP8B CCL11 CCL16 CCL17 CCL18 CCL19 CCL2 CCL20 CCL22 CCL23 CCL25 CCL27 CCL28 CCL3 CCL3L1 CCL4 CCL4L2 CCL5 CCL7 CCL8 CD40LG CD70 CERS1 CLCF1 CSF1 CSF2 CSF3 CXCL1 CXCL10 CXCL11 CXCL12 CXCL16 CXCL2 CXCL3 CXCL5 CXCL6 CXCL8 CXCL9 EBI3 EDA FASLG FGF11 FGF13 FGF18 FGF19 FGF2 FGF22 FGF23 FGF7 FGF9 GDF10 GDF11 GDF15 GDF7 GDF9 GH1 HBEGF HGF IFNA1 IFNA2 IFNB1 IFNG IFNL1 IFNW1 IGF1 IL10 IL12A IL12RB1 IL12RB2 IL13 IL15 IL16 IL17C IL18 IL18R1 IL1A IL1B IL1RN IL2 IL20 IL21 IL22 IL23A IL23R IL24 IL26 IL27 IL2RA IL32 IL33 IL4 IL5 IL6 IL7 INHBA INHBE LIF LTA LTB MIF OSM PDGFA PDGFB PDGFC PDGFD PF4 PF4V1 PPBP SCYL1 SCYL2 SCYL3 SPP1 TAFA1 TAFA2 TGFA TGFB1 TGFB2 TGFB3 TNF TNFSF10 TNFSF11 TNFSF12 TNFSF13 TNFSF13B TNFSF14 TNFSF4 TNFSF8 TNFSF9 TPO TSC1 TSLP TXLNA VEGFA VEGFB VEGFC XCL1 XCL2

Column: IMT2-3-e226-s001.xlsx-S4_Sheet_1-Table_S4_The_DEGs_list_of_CD4_T_cells_related_to_Fig_4_Sheet_1_Upregulated_genes_in_Brucellosis_patients_with_acute_symptoms
Genes (298): ACTB ACTG1 APOL1 APOL6 AREG ARHGEF10 ARL4A ARL4C ATF3 ATG2A B2M BAK1 BCAS2 BCL3 BHLHE40 BNIP1 BTG1 BTG2 BTG3 C1orf21 CALM1 CCDC184 CCL4 CCL5 CCNH CCNL1 CD69 CD74 CD83 CD8A CDKN1A CEBPD CFL1 CHMP1B CIMAP1B CKS2 CLEC2B CLK1 CMPK2 CNP CORO7 CREM CSRNP1 CST7 CXCR4 CYCS CYTIP DDIT3 DDIT4 DDX3Y DDX60 DNAJB1 DUSP1 DUSP10 DUSP2 DUSP5 DUSP8 EEF1A1 EEF2 EFHD2 EGR1 EIF1 EIF1AY EIF2AK2 ELL2 ENC1 EPSTI1 ETV3 ETV7 F2R FAU FBXO6 FCRL6 FGFBP2 FOS FOSB FOSL2 FTH1 GABARAPL1 GADD45A GADD45B GAPDH GBP1 GBP4 GBP5 GLA GNLY GPR15 GSTM4 GZMA GZMH GZMK H2AC19 H3-3B HAUS3 HELZ2 HERC5 HERC6 HLA-A HLA-B HLA-DPA1 HLA-DPB1 HLA-DQA1 HLA-DQB1 HLA-DRA HLA-DRB1 HLA-DRB5 HLA-E HOOK2 HSH2D HSP90AA1 HSPA5 ICAM1 ICOS ID1 ID2 IDS IER2 IER5 IFI30 IFI35 IFI44L IFI6 IFIH1 IFIT1 IFIT2 IFIT3 IFIT5 IFITM1 IFITM2 IFITM3 IFNG IL12RB2 IL18R1 IL18RAP IL32 IRF1 IRF7 IRS1 IRS2 ISG15 ISG20 ITPRIP JAK2 JMJD6 JUN JUNB JUND KDM5D KLF10 KLF6 KLRG1 KPNA2 LAG3 LAMP3 LDHA LDLR LETM2 LGALS9 LMNA LOC102724594 LY6E MAFF MAP3K8 MAPK1IP1L MCL1 MCOLN2 METRNL MIDN MT1E MT2A MTHFD2 MX1 MX2 MYADM MYLIP NAMPT NFIL3 NFKBIA NFKBIB NFKBIE NFKBIZ NKG7 NOCT NR4A1 NR4A2 NR4A3 OAS1 OAS3 OASL OSM PABPC1 PARP9 PARVB PER1 PFN1 PHLDA1 PIK3R1 PIM2 PLEK PLSCR1 PMAIP1 PNRC1 POMZP3 PPP1R15A PPP1R15B PRF1 PSMB9 PSME1 PSME2 PTGER4 PTMA PTPRCAP RAC2 RASGEF1B RELB RGS1 RGS2 RHBDF2 RHOB RNF213 RRP12 RSAD2 RUNX3 S100A4 S100A8 S100A9 S1PR5 SAMD9L SAT1 SBDS SBNO2 SELENOK SERTAD1 SERTAD3 SETD7 SGK1 SH3BGRL3 SKIL SLAMF7 SLC2A3 SLC7A5 SMAD7 SOCS1 SOCS3 SPATS2L SPON2 SRGN SRSF2 SRSF7 STAT1 STAT2 STAT3 STK17B STOM STX11 TAP2 TAPBP TBX21 TENT5C TGFBR3 TIPARP TMEM140 TMSB10 TMSB4X TNFAIP3 TNFSF13B TP53INP1 TPT1 TRIM22 TSC22D3 TSPYL1 TUBA1A TUBB2A TYMP TYROBP UBALD2 UBC UBE2L6 UBE2S USP18 USP28 USP9Y UTY WARS1 XAF1 YES1 YPEL5 YWHAZ ZBP1 ZBTB1 ZBTB10 ZBTB21 ZC3H12A ZEB2 ZFP36 ZFY ZNF331

Column: IMT2-3-e226-s001.xlsx-S4_Sheet_2-Table_S4_The_DEGs_list_of_CD4_T_cells_related_to_Fig_4_Sheet_2_Upregulated_genes_in_Brucellosis_patients_with_sub-acute_symptoms
Genes (246): ACTB ADRB2 AHNAK AREG ARL4A ARL4C ATF3 ATG2A B2M BCAS2 BCL3 BEST1 BHLHE40 BNIP1 BTG1 BTG2 BTG3 C1orf21 CCDC184 CCL4 CCL5 CCNH CCNL1 CD69 CD74 CD83 CDK17 CDKN1A CEBPD CHMP1B CKS2 CLEC2B CLK1 CORO7 CREM CSRNP1 CST7 CXCR4 CYCS CYTIP DDIT3 DDIT4 DDX3Y DNAJB1 DNAJB9 DUSP1 DUSP10 DUSP2 DUSP4 DUSP5 DUSP8 EEF1A1 EEF2 EFHD2 EGR1 EIF1 EIF1AY EIF5A ELL2 ENC1 EOLA1 ETV3 F2R FABP5 FBXO33 FBXO6 FCRL6 FGFBP2 FOS FOSB FOSL2 FTH1 G3BP2 GABARAPL1 GADD45A GADD45B GADD45G GAPDH GBP5 GLA GZMA GZMH GZMK H2AC17 H2AC19 H3-3B HAUS3 HERPUD1 HLA-A HLA-B HLA-DPA1 HLA-DPB1 HLA-DQA1 HLA-DQB1 HLA-DRA HLA-DRB1 HLA-DRB5 HLA-E HOOK2 HSP90AA1 HSPA1A HSPA5 ID1 ID2 IDI1 IDS IER2 IER5 IFNG IFRD1 IL12RB2 IL18R1 IL18RAP IL32 IRF1 IRS2 JMJD6 JOSD1 JUN JUNB JUND KBTBD2 KDM5D KDM6B KLF10 KLF2 KLF6 KPNA2 LDLR LEPROTL1 LETM2 LMNA MAFF MAP3K8 MAPK1IP1L MAPKAPK2 MATK MCL1 MCOLN2 MCTP2 METRNL MIDN MYADM MYLIP NAMPT NFIL3 NFKBIA NFKBIE NFKBIZ NKG7 NOCT NR1D2 NR4A1 NR4A2 NR4A3 NSMCE3 NXT1 OSER1 OSM PABPC1 PARVB PDE4D PELI1 PER1 PFKFB3 PFN1 PHLDA1 PIGA PIK3R1 PIM3 PLEK PMAIP1 PMEPA1 PNRC1 PPP1R15A PPP1R15B PPP2R2B PRF1 PTGER4 PTMA RASGEF1B RBM3 REL RELB RGCC RGS1 RGS2 RHOB RNF19A RORA RRP12 RUNX3 S100A4 S1PR5 SAT1 SBDS SELENOK SERTAD1 SERTAD3 SGK1 SH3BGRL3 SIK1 SKIL SLAMF7 SLC2A3 SLC7A5 SMAD7 SOCS1 SOCS3 SPATA2 SPON2 SRGN SRSF2 SRSF7 STAT1 STK17B STX11 TBX21 TENT5C TESC TGFBR3 TIPARP TNF TNFAIP3 TSC22D3 TSPYL1 TUBA1A TUBB2A UBC UBE2S USP9Y UTY VPS37B YES1 YPEL5 YWHAZ ZBTB1 ZBTB10 ZBTB21 ZC3H12A ZEB2 ZFP36 ZFP36L2 ZFY ZNF331 ZNF394

Column: IMT2-3-e226-s001.xlsx-S4_Sheet_3-Table_S4_The_DEGs_list_of_CD4_T_cells_related_to_Fig_4_Sheet_3_Upregulated_genes_in_Brucellosis_patients_with_chronic_symptoms
Genes (213): ACTB AHNAK AREG ARL4A ARL4C ATF3 B2M BCAS2 BCL3 BHLHE40 BTG1 BTG2 BTG3 CCDC184 CCL5 CCNH CCNL1 CD69 CD74 CD83 CDKN1A CHMP1B CIMAP1B CKS2 CLK1 CMPK2 CREM CSRNP1 CST7 CXCR4 CYCS DDIT3 DDX3Y DNAJB1 DUSP1 DUSP10 DUSP2 DUSP4 DUSP5 DUSP8 EEF1A1 EEF2 EGR1 EIF1 EIF1AY EIF5A ELL2 ETV3 FAU FBXO6 FOS FOSB FOSL2 FTH1 GABARAPL1 GADD45A GADD45B GADD45G GAPDH GLA GPR15 GZMH H1-10 H2AC19 H3-3B HAUS3 HLA-A HLA-DQA1 HLA-DQB1 HLA-DRA HLA-DRB1 HLA-E HOOK2 HSP90AA1 HSPA1A HSPA5 ID1 IDS IER2 IER5 IFI44L IFI6 IFIT1 IFIT3 IFITM1 IFITM3 IFNG IFRD1 IL12RB2 IL32 IRF1 IRS2 ISG15 JMJD6 JOSD1 JUN JUNB JUND KDM5D KDM6B KLF10 KLF2 KLF6 LDLR LETM2 LMNA LY6E MAFF MAP3K8 MAPK1IP1L MCL1 MCOLN2 MIDN MYADM NAF1 NFIL3 NFKBIA NFKBIE NFKBIZ NKG7 NOCT NR4A1 NR4A2 NR4A3 NXT1 OAS1 OASL OSER1 OSM PABPC1 PARVB PCBP3 PDE4D PELI1 PER1 PFN1 PHLDA1 PIGA PIM3 PLK3 PMAIP1 PMEPA1 PNRC1 PPBP PPP1R15A PPP1R15B PRR7 PTGER4 PTMA RADX RASGEF1B RELB RGCC RGS1 RGS16 RGS2 RHOB RRP12 RSAD2 S100A4 SAT1 SBDS SELENOK SERTAD1 SETD7 SGK1 SH3BGRL3 SIK1 SKIL SLC2A3 SLC7A5 SMAD7 SOCS1 SOCS3 SPATA2 SRGN SRSF2 SRSF7 STAT1 STK17B STX11 TAMALIN TENT5C TIPARP TMSB10 TMSB4X TNF TNFAIP3 TPT1 TSC22D2 TSC22D3 TSPYL1 TUBA1A TUBB2A UBALD2 UBC UBE2S USP18 USP9Y UTY VIM XAF1 YPEL5 YWHAZ ZBTB1 ZBTB10 ZBTB21 ZC3H12A ZEB2 ZFP36 ZFP36L2 ZFY ZNF331

Column: IMT2-3-e226-s001.xlsx-S5_Sheet_1-Table_S5_The_DEGs_list_of_CD8_T_cells_related_to_Fig_5_Sheet_1_Upregulated_genes_in_Brucellosis_patients_with_acute_symptoms
Genes (321): ACOT7 ACP5 ACTB ACTG1 ADA ADAP1 AIM2 APOBEC3A APOL6 ARL4C ARL5B ARPC4 ATF3 ATG2A B2M B3GNT2 BAK1 BCL3 BHLHE40 BNIP1 BTG1 BTG2 BTG3 CALM1 CASZ1 CCL3 CCL4 CCL5 CCNH CCNL1 CD160 CD38 CD52 CD68 CD69 CD74 CD83 CD8A CDCA7 CDKN2A CENPM CENPN CFL1 CHI3L2 CIMAP1B CKS2 CLIC3 CLK1 CMPK2 COTL1 CREM CSRNP1 CST7 CTPS1 CTSW CXCR4 CYCS DDIT3 DDX3Y DENND3 DNAJB1 DRAP1 DUSP1 DUSP10 DUSP2 DUSP5 DUSP8 EFHD2 EGR1 EIF1 EIF1AY EIF2AK2 ELL2 ENC1 EPSTI1 ETV7 EZH2 FABP5 FAM53C FBXO6 FCN1 FLNA FOS FOSB FTH1 GABARAPL1 GALM GAPDH GATD3 GBP1 GBP2 GBP4 GBP5 GCH1 GLA GMNN GNG2 GRAMD1B GTPBP1 GZMH GZMM H2AC13 H2AC14 H2AC17 H2AC19 H2BC12 H3-3B H4C11 H4C6 HAPLN3 HAUS3 HAVCR2 HELZ2 HLA-A HLA-B HLA-DMA HLA-DPA1 HLA-DPB1 HLA-DQB1 HLA-DRA HLA-DRB1 HLA-E HMGCS1 HNRNPLL HSH2D HSP90AA1 HSPA5 ICAM1 ID1 IDH2 IDS IER2 IER5 IFI27 IFI30 IFI35 IFI44L IFI6 IFIH1 IFIT1 IFIT2 IFIT3 IFITM1 IFITM3 IFNG IFRD1 IL12RB1 IL12RB2 IL18RAP IL32 INSIG1 IRF1 IRF7 IRF8 ISG15 ISG20 ITPRIP JAK2 JMJD6 JUN JUNB JUND KDM5D KIF19 KLF6 KLRC1 KPNA2 LAG3 LAP3 LDHA LDLR LETM2 LGALS9 LIMD2 LMNB1 LOC102724594 LY6E LYST MAFF MAP1LC3A MAP3K8 MAPK1IP1L MCL1 MCOLN2 MEF2D MIDN MT1E MT2A MTHFD2 MTPAP MX1 MX2 MYADM MYL6 MYL6B NAMPT NDC80 NFKBIA NFKBIB NFKBIE NFKBIZ NKG7 NLRC5 NOCT NPDC1 NR4A1 NR4A2 NR4A3 NUGGC NUSAP1 OAS1 OAS2 OAS3 OASL P2RX5 PALM2AKAP2 PARP14 PARP9 PARVB PDE4D PFN1 PIK3AP1 PIK3R1 PIM3 PLAAT4 PLCG2 PLSCR1 PMAIP1 POMZP3 PPIA PPIF PPP1R15A PRC1 PSMB10 PSMB9 PSME1 PSME2 PTGER4 PTMA PTPRCAP PTS RAC2 RBM38 RBM39 RBM7 REL RELB RGS1 RHOB RNF213 RRM2 RRP12 RSAD2 S100A8 S100A9 SAT1 SDE2 SERF2 SERTAD1 SERTAD3 SH3BGRL3 SKIL SLA2 SLC2A3 SLC7A5 SMC4 SOCS3 SPATS2L SRGN SRSF2 SRSF7 ST3GAL4 STAT1 STAT2 STK17B STX11 SUB1 TAF13 TAP1 TAP2 TAPBP TENT5C TIPARP TMSB10 TMSB4X TNF TNFAIP3 TNFSF9 TP53INP2 TRAFD1 TRIM22 TSC22D3 TSPAN17 TSPOAP1 TSPYL2 TYMP TYROBP UBB UBC UBE2L6 UBE2S USP18 USP9Y UTY VCAM1 VPS37B WARS1 WDFY1 XAF1 YES1 YPEL5 YWHAZ ZBTB1 ZBTB16 ZBTB21 ZC3H12A ZFP36 ZFY ZNF331 ZNF394 ZNRF1

Column: IMT2-3-e226-s001.xlsx-S5_Sheet_2-Table_S5_The_DEGs_list_of_CD8_T_cells_related_to_Fig_5_Sheet_2_Upregulated_genes_in_Brucellosis_patients_with_sub-acute_symptoms
Genes (227): ACTB ACTG1 ARL4A ARL4C ARL5B ATF3 ATG2A B2M B3GNT2 BCAS2 BCL3 BHLHE40 BNIP1 BTG1 BTG2 BTG3 CALM1 CASZ1 CCL3 CCL4 CCL5 CCNH CCNL1 CD160 CD38 CD52 CD69 CD74 CD83 CDK17 CEMIP2 CFL1 CHI3L2 CHMP1B CIMAP1B CKS2 CLK1 COTL1 CREM CSRNP1 CST7 CTPS1 CXCR4 CYCS DDIT3 DDIT4 DDX3Y DENND3 DNAJB1 DUSP1 DUSP10 DUSP2 DUSP5 DUSP8 EGR1 EIF1 EIF1AY EIF5A ELL2 ENC1 ETV3 ETV7 EZH2 FABP5 FAM53C FLNA FOS FOSB FOSL2 FTH1 GABARAPL1 GADD45B GAPDH GLA GMNN GNG2 GRAMD1B GZMH H2AC12 H2AC13 H2AC14 H2AC17 H2AC19 H3-3B HAUS3 HAVCR2 HDGFL3 HERPUD1 HLA-A HLA-B HLA-DPA1 HLA-DPB1 HLA-DQB1 HLA-DRA HLA-DRB1 HLA-E HMGCS1 HSP90AA1 HSPA5 ICAM1 ID1 IDS IER2 IER3 IER5 IER5L IFNG IFRD1 IL12RB2 IL18RAP IL32 INSIG1 IRF1 ITPRIP JMJD6 JUN JUNB JUND KBTBD2 KDM5D KIF19 KLF2 KLF6 KLRC1 KPNA2 LAG3 LDHA LDLR LETM2 LMNA LMNB1 LYST MAFF MAP3K8 MAPK1IP1L MCL1 MCOLN2 MEF2D MIDN MYADM NFKBIA NFKBIB NFKBIE NFKBIZ NKG7 NOCT NR4A1 NR4A2 NR4A3 OSER1 OTULIN PDE4D PDZD8 PELI1 PER1 PFN1 PHLDA1 PIK3R1 PIM3 PLCG2 PMAIP1 PNRC1 POFUT2 PPP1R15A PPP1R15B PSME2 PTGER4 PTMA RBM3 RBM38 RBM39 REL RELB RGS1 RGS2 RHOB RUNX3 SAT1 SBDS SDE2 SERTAD1 SERTAD3 SH3BGRL3 SIK1 SKIL SLA2 SLC1A4 SLC2A3 SLC7A5 SMAD7 SPATA2 SRGN SRSF2 SRSF7 STAT1 STK17B STX11 TENT4B TENT5C TGFB1 TIPARP TNF TNFAIP3 TNFSF9 TP53INP2 TSC22D3 TSPYL2 TUBA1A TUBB2A UBC UBE2S USP9Y UTY VPS37B YES1 YPEL5 YWHAZ ZBTB1 ZBTB10 ZBTB21 ZC3H12A ZFAND2A ZFP36 ZFP36L2 ZFY ZNF331 ZNF394

Column: IMT2-3-e226-s001.xlsx-S5_Sheet_3-Table_S5_The_DEGs_list_of_CD8_T_cells_related_to_Fig_5_Sheet_3_Upregulated_genes_in_Brucellosis_patients_with_chronic_symptoms
Genes (194): ARL4A ARL4C ARL5B ATF3 B2M BCL3 BHLHE40 BTG1 BTG2 BTG3 CCDC184 CCL3 CCL4 CCL5 CD160 CD38 CD52 CD69 CD74 CD83 CDKN1A CHMP1B CIMAP1B CLK1 CMPK2 COTL1 CREM CSRNP1 CST7 CXCR4 CYCS DDIT3 DDX3Y DENND3 DNAJB1 DUSP1 DUSP10 DUSP2 DUSP5 DUSP8 EGR1 EIF1 EIF1AY EIF5A ELL2 ENC1 EPSTI1 ETV7 FAM53C FOS FOSB FTH1 GABARAPL1 GADD45B GAPDH GBP5 GLA GNLY GRAMD1B GZMH H2AC19 H3-3B HLA-A HLA-DPB1 HLA-DQB1 HLA-DRA HLA-DRB1 HLA-E HOOK2 HSH2D HSPA1A HSPA5 ICAM1 ID1 IDS IER2 IER3 IER5 IER5L IFI44L IFI6 IFIT3 IFITM1 IFNG IFRD1 IL12RB2 IL18RAP IL32 IRF1 IRF7 ISG15 JMJD6 JUN JUNB JUND KBTBD2 KDM5D KDM6B KIF19 KLF10 KLF2 KLF6 LAG3 LETM2 LGALS9 LMNA LY6E MAFF MAP3K8 MCL1 MCOLN2 METRNL MIDN MX1 MYADM NFKBIA NFKBIB NFKBIE NFKBIZ NKG7 NOCT NPDC1 NR4A1 NR4A2 NR4A3 NXT1 OAS1 OSER1 OTULIN PARP9 PARVB PDE4D PER1 PHLDA1 PIM3 PMAIP1 PNRC1 PPBP PPP1R15A PPP1R15B PTGER4 PTMA RASGEF1B RBM38 REL RELB RGCC RGS1 RHOB RRP12 RSAD2 SBDS SERTAD1 SERTAD3 SH3BGRL3 SKIL SLC2A3 SLC7A5 SMAD7 SOCS3 SPATA2 SRGN SRSF2 SRSF7 STAT1 TAF13 TAGLN2 TENT4B TENT5C TMSB10 TMSB4X TNF TNFAIP3 TNFSF9 TP53INP2 TSC22D3 TUBA1A TUBB2A TYMP UBC UBE2S USP18 USP9Y UTY XAF1 YPEL5 YWHAZ ZBTB1 ZBTB10 ZBTB21 ZC3H12A ZFP36 ZFY ZNF331

Column: IMT2-3-e226-s001.xlsx-S6_Sheet_1-Table_S6_The_DEGs_list_of_Monocytes_cells_related_to_Fig_7_Sheet_1_Upregulated_genes_in_Brucellosis_patients_with_acute_symptoms
Genes (622): ABCA1 ABCG1 ACAT2 ACSL1 ACTB ACTG1 ADA2 ADGRE5 ADM AGTRAP AIF1 AIM2 AKIRIN2 ALDOA ANKRD22 ANXA1 ANXA2 ANXA5 APOBEC3A APOL1 APOL3 APOL4 APOL6 AQP9 AREG ARF1 ARF6 ARHGDIA ARHGDIB ARID5B ARL4A ARL5B ARL6IP1 ARPC1B ARPC3 ARPC4 ASAH1 ATF3 ATF5 ATG3 ATOX1 ATP5F1E ATP5MC2 ATP6V0B ATP6V0C ATP6V0E1 ATP6V1F ATP6V1G1 AZIN1 B2M BAK1 BCL2A1 BCL3 BCL6 BHLHE40 BIRC3 BLOC1S1 BLOC1S6 BLVRA BNIP1 BRI3 BST2 BTG3 C1GALT1C1 C1orf162 C2 C3AR1 CALHM6 CALR CAMK2D CAPZB CARD16 CASP1 CASP4 CASP7 CCL2 CCL3 CCL3L1 CCL4 CCL4L2 CCL5 CCNL1 CCR1 CCRL2 CD14 CD2AP CD300C CD300E CD36 CD37 CD38 CD40 CD48 CD53 CD55 CD58 CD63 CD68 CD69 CD74 CD82 CD83 CDC42 CDC42EP3 CDCA4 CDKN1A CEBPB CFL1 CHCHD2 CHMP4B CHST11 CIMAP1B CLEC2B CLEC4E CLEC7A CLIC1 CLU CMPK2 CNBP CNDP2 CNIH4 COTL1 COX4I1 COX5B COX6A1 COX8A COXFA4 COXFA4L3 CREG1 CSRNP1 CST3 CTSA CTSB CTSC CTSD CTSL CTSS CTSZ CUL1 CWC25 CXCL10 CXCL16 CXCL2 CXCL8 CXCR4 CYBA CYBB CYP51A1 DAZAP2 DBI DDIT3 DDIT4 DDX3Y DDX5 DECR1 DEK DERL2 DHX58 DOCK10 DRAM1 DRAP1 DSE DUSP1 DUSP10 DUSP2 DUSP5 DYSF EAF1 EFHD2 EIF1 EIF1AY EIF4A1 EIF5 EIF5A ELOC EMP3 ENO1 EPSTI1 EREG ERN1 ETV6 ETV7 FAM20A FAM8A1 FAU FBXO6 FCAR FCER1G FCGR1A FCGR2A FCGR3A FCN1 FFAR2 FGL2 FLVCR2 FOSL1 FPR1 FTH1 FTL FXYD5 FYB1 G0S2 GABARAP GABARAPL1 GADD45B GAPDH GAS6 GBA1 GBP1 GBP2 GBP3 GBP4 GBP5 GCH1 GK GLIPR2 GLUL GM2A GMFG GMPR GNAI2 GNB2 GNG10 GNG5 GOLM1 GPR84 GRB2 GRINA GRN GSDMD GSTK1 GSTM1 GSTO1 GUK1 GZF1 H1-10 H3-3A H3-3B HAPLN3 HAVCR2 HBEGF HCAR2 HCAR3 HCST HERC5 HES4 HIF1A HIVEP2 HK2 HLA-A HLA-B HLA-C HLA-DMA HLA-DMB HLA-DOA HLA-DPA1 HLA-DPB1 HLA-DQA1 HLA-DQA2 HLA-DQB1 HLA-DRA HLA-DRB1 HLA-DRB5 HLA-E HLA-F HNRNPA2B1 HSP90AA1 HSPA5 HSPA6 ICAM1 ICAM2 ID1 ID2 IER2 IER3 IFFO2 IFI27 IFI30 IFI35 IFI44 IFI44L IFI6 IFIH1 IFIT1 IFIT2 IFIT3 IFITM1 IFITM2 IFITM3 IFNGR2 IGFLR1 IGSF6 IL15RA IL1B IL1RN IL27 IL2RG INSIG1 IRAK2 IRF1 IRF2BPL IRF7 IRF8 ISG15 ISG20 ITGB2 ITGB7 ITM2B JAK2 JMJD6 JUNB JUND KDM6B KLF10 KLF4 KLF6 KLHDC7B LAIR1 LAMP1 LAP3 LAPTM4A LAPTM5 LCP1 LCP2 LDLR LGALS3 LGALS3BP LGALS9 LHFPL2 LILRB2 LILRB4 LIMK2 LMNB1 LONRF1 LPCAT2 LTA4H LY6E LY96 LYN LYZ MAFB MAFF MAP1LC3B MAP3K8 MAPK1IP1L MAPK6 MARCKS MARCKSL1 MCL1 MICB MIDN MNDA MOB1A MS4A4A MS4A6A MT2A MTHFD2 MTHFR MX1 MX2 MXD1 MYD88 MYL12A MYL12B MYL6 MYOF NAMPT NAPA NCF1 NDUFA1 NDUFA12 NDUFA13 NECTIN2 NEXN NFIL3 NFKBIA NFKBIB NFKBID NFKBIE NFKBIZ NINJ1 NKG7 NLRC5 NLRP3 NMI NOP10 NPC2 NT5C3A NUB1 NUCB1 NXT1 OAS1 OAS2 OAS3 OASL OAZ1 OPTN OSER1 OSM OTUD1 P2RX4 PABPC1 PARP12 PARP14 PARP9 PCBP1 PDE4B PDIA3 PFDN5 PFKFB3 PFKP PFN1 PHACTR1 PHLDA2 PILRA PIM1 PIM3 PLAAT3 PLAAT4 PLAC8 PLAUR PLBD1 PLEK PLEKHO1 PLK3 PLSCR1 PML PNP PNRC1 POLR1F POMP PPA1 PPIA PPIB PPIF PPP1R15A PRDM1 PRELID1 PRLR PRR13 PRR7 PSAP PSMA2 PSMA4 PSMA6 PSMA7 PSMB1 PSMB10 PSMB3 PSMB8 PSMB9 PSME1 PSME2 PSTPIP2 PTGER2 PTMA PTPRC PYCARD RAB13 RAB20 RAB24 RAB5IF RAC1 RAC2 RALGDS RASGEF1B RBM3 RBM39 RCN1 RELB RFX2 RGCC RHOA RHOG RIPK2 RNASE2 RNASEK RNASET2 RNF138 RNF213 RSAD2 RUNX1 S100A10 S100A11 S100A12 S100A4 S100A6 S100A8 S100A9 SAMD4A SAMD9L SAT1 SCO2 SCPEP1 SDCBP SECTM1 SELENOK SELL SEPTIN4 SERF2 SERPINA1 SERPINB1 SERPINB9 SERPING1 SERTAD1 SGK1 SH2B2 SH3BGRL SH3BGRL3 SIGLEC1 SIRPB1 SKIL SLAMF7 SLAMF8 SLC25A33 SLC25A6 SLC2A3 SLC2A6 SLC31A2 SLC3A2 SLC7A5 SNX10 SOCS3 SOD2 SP110 SP140 SPATS2L SPI1 SQLE SQOR SQSTM1 SRGN SRP14 SRSF5 SSB STARD4 STAT1 STK17B STOM STX11 SUB1 SYNGR2 TAGAP TALDO1 TAP1 TAP2 TAPBP TAPBPL TCN2 TGFB1 TICAM1 TIFA TIMP1 TKT TMBIM6 TMEM123 TMEM140 TMEM150B TMEM176A TMEM176B TMEM38B TMEM50A TMEM59 TMSB10 TMSB4X TNF TNFAIP3 TNFAIP6 TNFRSF14 TNFSF10 TNFSF13B TNNT1 TPI1 TPM3 TRAPPC5 TRIB1 TRIM22 TRIM69 TRMT6 TSPO TUBA1A TUBA1B TXN TYMP TYROBP UBA52 UBALD2 UBB UBC UBE2D1 UBE2D3 UBE2F UBE2J1 UBE2L3 UBE2L6 UBE2S UCP2 UPP1 USP18 UTY VAMP5 VAMP8 VEGFA VIM VPS9D1 VRK2 VSIR WARS1 WASHC2C WDFY1 XAF1 XRN1 ZBP1 ZBTB43 ZC3H12A ZEB2 ZFP36 ZFP36L1 ZNF267 ZNF703 ZNG1E ZYX

Column: IMT2-3-e226-s001.xlsx-S6_Sheet_2-Table_S6_The_DEGs_list_of_Monocytes_cells_related_to_Fig_7_Sheet_2_Upregulated_genes_in_Brucellosis_patients_with_subacute_symptoms
Genes (323): ABCA1 ABCG1 ACTB ADA2 ANKRD22 AREG ARF1 ARF6 ARHGDIA ARL4A ARL4C ARL5B ARPC3 ATF3 ATP5MC2 ATP6V0B ATP6V0C ATP6V1F B2M B3GNT5 BCL2A1 BCL3 BEST1 BHLHE40 BTG1 BTG3 CALHM6 CAMK2D CCL3 CCL3L1 CCL4 CCL4L2 CCNL1 CCRL2 CD300E CD38 CD40 CD53 CD63 CD68 CD69 CD74 CD82 CD83 CDCA4 CDKN1A CEBPB CFL1 CHST11 CIMAP1B CLEC2B CLIC1 COTL1 COX4I1 COXFA4L3 CSRNP1 CST3 CTSB CTSD CTSL CTSS CTSZ CUL1 CXCL16 CXCL2 CXCL8 CXCR4 CYBA DDIT3 DDIT4 DDX3Y DSE DUSP1 DUSP10 DUSP2 DUSP5 EAF1 EHD1 EIF1 EIF1AY EIF4A1 EIF5 EIF5A ELL EMP1 EMP3 EREG ERN1 ETV3 FAU FCAR FCER1G FCER2 FCGR1A FCN1 FOSB FOSL1 FOSL2 FPR1 FTH1 FTL FYB1 G0S2 GABARAP GABARAPL1 GADD45B GADD45G GAPDH GBP1 GBP2 GBP4 GBP5 GCH1 GNAI2 GPR183 GPR84 GRINA GZF1 H3-3A H3-3B HAVCR2 HBEGF HCAR2 HES1 HIF1A HLA-A HLA-B HLA-C HLA-DMA HLA-DMB HLA-DPA1 HLA-DPB1 HLA-DQA1 HLA-DQA2 HLA-DQB1 HLA-DRA HLA-DRB1 HLA-DRB5 HLA-E HLA-F HMGA1 HSPA5 ICAM1 ID1 ID2 IER3 IER5 IFI30 IFITM3 IFNGR2 IL1B INSIG1 IRAK2 IRF1 IRF2BP2 IRF2BPL ITGB2 ITM2B JMJD6 JUNB JUND KDM6B KLF10 KLF4 KLF6 LAP3 LAPTM5 LCP2 LDLR LGALS3 LGALS3BP LILRB4 LIMK2 LITAF MAFB MAFF MAP1LC3B MAP3K8 MAPK6 MARCKSL1 MCL1 MIDN MOAP1 MT2A NAB2 NAMPT NFIL3 NFKBIA NFKBID NFKBIE NFKBIZ NINJ1 NLRP3 NPC2 NR1D2 NR4A1 NXT1 OAZ1 OSER1 OSM OTUD1 P2RX4 PABPC1 PDE4B PDIA3 PER1 PFDN5 PFKFB3 PFN1 PHACTR1 PHLDA1 PHLDA2 PI4K2A PID1 PIM1 PIM3 PLAAT3 PLAAT4 PLAUR PLEK PLIN2 PLK3 PMAIP1 PNP PNRC1 POMP PPIA PPIF PPP1R15A PRDM1 PRR7 PSAP PSMB10 PSMB9 PSME1 PSME2 PSTPIP2 PTGS2 PTMA PTPN7 RAB20 RACK1 RALGDS RASGEF1B RBM3 RBM39 RGCC RGS1 RHOA RIPK2 RNASEK RNF19B RUNX1 S100A12 S100A6 SAT1 SELENOK SERF2 SERPINA1 SERPING1 SERTAD1 SGK1 SH2B2 SH3BGRL3 SKIL SLAMF7 SLC25A33 SLC25A37 SLC25A6 SLC2A3 SLC3A2 SLC7A5 SMAD7 SNAI1 SOCS3 SOD2 SPI1 SQLE SQSTM1 SRGN SRSF5 STARD4 STAT1 STX11 SUB1 TAGAP TAGLN2 TAMALIN TAP1 TCN2 TFRC TGIF1 THBD TIMP1 TMEM176B TMSB10 TMSB4X TNF TNFAIP3 TNFRSF12A TNNT1 TPM3 TREM1 TRIB1 TYMP TYROBP UBA52 UBALD2 UBC UBE2D3 UPP1 UTY VAMP5 VASH1 VEGFA WARS1 ZBTB43 ZC3H12A ZFP36 ZFP36L1 ZFY ZNF267 ZNF703

Column: IMT2-3-e226-s001.xlsx-S6_Sheet_3-Table_S6_The_DEGs_list_of_Monocytes_cells_related_to_Fig_7_Sheet_3_Upregulated_genes_in_Brucellosis_patients_with_chronic_symptoms
Genes (374): ABCA1 ABCG1 ACTB ACTG1 ADA2 ADM ALDOA ANKRD22 ANXA1 ANXA2 APOBEC3A AREG ARF1 ARF6 ARHGDIB ARL4A ARL4C ARL5B ARL6IP1 ARPC3 ASAH1 ASPH ATF3 ATP5F1E ATP5MC2 ATP6V0B ATP6V0C ATP6V1F B2M B3GNT5 BCL2A1 BCL3 BEST1 BHLHE40 BNIP1 BRI3 BST2 BTF3 BTG1 BTG3 C3AR1 CALHM6 CALR CCL3 CCL3L1 CCL4 CCL4L2 CCNL1 CCR1 CD14 CD300E CD44 CD48 CD52 CD53 CD63 CD68 CD69 CD74 CD82 CD83 CD99 CDC42 CDCA4 CDKN1A CEBPB CFD CFL1 CHCHD2 CHST11 CIMAP1B CLEC2B CLIC1 CLU COTL1 COX4I1 COXFA4L3 CSRNP1 CST3 CTNNB1 CTSD CTSH CTSL CTSS CTSZ CXCL2 CXCL8 CXCR4 CYBA DAZAP2 DDIT3 DDIT4 DDX3Y DDX5 DSE DUSP1 DUSP10 DUSP2 DUSP5 EAF1 EEF1A1 EEF2 EHD1 EIF1 EIF1AY EIF4A1 EIF5 EIF5A EMP1 EMP3 ENO1 EREG FAU FCAR FCER1G FCGR1A FCGR2A FCN1 FFAR2 FOLR3 FOSB FOSL1 FPR1 FTH1 FTL FXYD5 G0S2 GABARAP GABARAPL1 GADD45B GADD45G GAPDH GBP1 GBP5 GLIPR1 GNAI2 GPR183 GPR84 GSTM1 GZF1 H2AC19 H3-3A H3-3B HAVCR2 HBEGF HCAR2 HCAR3 HCST HES1 HES4 HIF1A HLA-A HLA-B HLA-C HLA-DMA HLA-DMB HLA-DPA1 HLA-DPB1 HLA-DQA1 HLA-DQB1 HLA-DRA HLA-DRB1 HLA-E HMGA1 HMOX1 HNRNPA1 HSPA5 ICAM1 ID1 ID2 IER3 IER5 IFFO2 IFI30 IFI6 IFIT3 IFITM1 IFITM2 IFITM3 IFNGR2 IL1B IL2RG INSIG1 IRAK2 IRF1 IRF2BP2 IRF2BPL ISG15 ISG20 ITGB2 ITM2B JMJD6 JUNB JUND KDM6B KLF10 KLF4 KLF6 KLF9 LAP3 LAPTM5 LCP2 LDLR LGALS1 LGALS3 LGALS3BP LONRF1 LY6E MAFB MAFF MAP1LC3B MAP3K8 MAPK6 MARCKS MARCKSL1 MCL1 MIDN MOAP1 MT2A MYADM MYL6 NAB2 NACA NAMPT NFIL3 NFKBIA NFKBIE NFKBIZ NINJ1 NKG7 NLRP3 NPC2 NR4A1 NXT1 OASL OAZ1 OSER1 OSM OTUD1 PABPC1 PDE4B PER1 PFDN5 PFKFB3 PFN1 PHACTR1 PHLDA1 PHLDA2 PILRA PIM1 PIM3 PLAC8 PLAUR PLEK PLIN2 PLK3 PLP2 PNP PNRC1 PPBP PPIA PPIB PPIF PPP1R15A PRDM1 PRNP PRR7 PSAP PSMA7 PSMB9 PSME1 PSME2 PTMA PTX3 RAB20 RAC1 RACK1 RALGDS RASGEF1B RBM3 RBM39 RFX2 RGCC RGS1 RHOA RIPK2 RNASE2 RNASEK RNASET2 RNF19B RSAD2 S100A10 S100A11 S100A12 S100A4 S100A6 S100A8 S100A9 SAT1 SBDS SELENOK SERF2 SERPINA1 SERPING1 SERTAD1 SGK1 SH3BGRL3 SIGLEC1 SKIL SLC25A33 SLC25A6 SLC2A3 SLC3A2 SLC7A5 SMAD7 SNAI1 SOCS3 SOD2 SPI1 SQLE SQSTM1 SRGN SRSF5 STAT1 SUB1 TAGAP TAGLN2 TAMALIN TBC1D7 TCN2 TFRC TGFB1 TGIF1 THBD THBS1 TIMP1 TMEM176A TMEM176B TMSB10 TMSB4X TNF TNFAIP3 TNFRSF12A TPM3 TPT1 TREM1 TRIB1 TSC22D3 TUBB6 TYMP TYROBP UBA52 UBALD2 UBC UBE2D3 UBE2L6 UPP1 UTY VAMP5 VASH1 VCAN VEGFA VIM VSTM1 WARS1 YPEL5 YWHAZ ZBTB43 ZC3H12A ZFAND2A ZFP36 ZFP36L1 ZFY ZNF267
